Source: Rummagene, which extracts columns of genes from supplementary tables. Genes are given as human symbols even where the study used another organism, and not in the table's order.

Genes (2048): LUM SYK DPP3 NPEPL1 PPP2R1B RPL14 DMRTA1 ZWINT KCNMA1 AADAT MCM10 ETF1 PMAIP1 ADAMTS14 LMCD1 LARP4 MYRIP PLEKHB1 TGIF1 AOC1 SYNPR HMGN1 RASGRF1 BZW2 TARS1 ZNF593 PYCR1 ZIC2 HNRNPA0 ZEB1 TSR1 CERKL SSTR2 GPR12 PGLYRP4 TMEM176A SAMD4A MEF2C NXPH2 GADD45GIP1 RNF152 CENPH TMTC2 SRARP NOP58 BMP7 COL1A1 RANGAP1 CLDN23 TMEM59L PON2 GDF10 KLK6 CAVIN3 SFXN3 MTHFS CACNA1S PSMA5 UCK2 CENPU ABCC3 FPGS GRSF1 PROSER1 ABHD3 SLC15A3 EIF5 NPY UPK2 MAGEE1 SFRP1 CDC50B CDC6 APRT ZNF326 NPM1 GALNT14 RPS6KA3 MRPL55 EIF4EBP1 SKAP2 CXCR2 CPA6 IDO2 NR4A2 ITGB5 GPR143 CASP3 RPUSD3 SKP2 NPB GPC4 REX1BD PPP2R2B GZMM ANXA10 RCC1 TAC1 SZRD1 TK1 STAT1 RFTN1 DDX18 NR1I2 SPI1 PLXNA2 JPH1 RIN2 WNT5B ACP2 FKBP5 NFATC2 ZNF365 GLTP WDR36 RAB17 NR2F2 UCHL5 ITGA8 MOCS2 NXT1 SELENOM MMP3 INTS10 FZD7 DEDD NUP35 MITF HS6ST3 ABI3 ACSF2 IL13RA2 CLIC5 RIPOR1 AP1AR CYRIA CLGN KITLG CDCA3 FAM178B SNX2 DHDDS JCAD BDKRB1 TMEM35B CST9 VARS1 SNTB1 VNN1 EHD3 IER5 PWP2 LHX9 KAZALD1 GADL1 SELENOP BAG1 ALG1 SMOC1 TNFAIP2 AOX1 TSPO2 SPARCL1 TTC29 CIPC XYLT2 HKDC1 SUV39H2 LCMT2 TEX36 RASAL1 EIF2A PGF DERL3 UHRF1 ACP4 ZNF800 ELF4 PCOLCE WNT3 ITIH5 UXT GLT1D1 FCRL3 CEMIP STX11 LOXL3 FLRT3 CA13 DLC1 LTBP2 VSTM2A ARHGEF28 CYYR1 AP1S2 MFGE8 LRP4 ELMO1 PDE1B APLNR ANKLE1 GTSF1 CRABP2 SHISA6 FKBP1A KIFC3 MPV17L2 TFAM MRPL27 ECHDC1 CAND1 SCOC VCAM1 CCDC43 GNMT GPR50 NUDT1 NOP56 CLVS1 FOXF1 LRRC18 SEMA3E RFTN2 CDK14 STEAP1 LDB2 LRR1 PLEK TRIP10 MANF SLC6A1 SGIP1 CDC26 MRPL3 KCTD14 GALE CRMP1 SELENOT DOK4 SLCO2A1 HSPA14 FECH CHRNA3 LRRFIP1 SLC7A1 SOX10 SPRY4 IL36R TFPI2 BIN1 LDHAL6B GSDME MMD METTL1 RPL37 PLCB4 MCM5 NRGN SLC25A13 STUM TACC2 PPID TWIST2 PRIMPOL EFCAB12 BEX1 TNC LRRC1 NIPAL4 FIGN HIVEP2 TMEM51 PLCL2 PDLIM1 FZD6 SACK1B SLC38A1 OTUD6B CPXM2 API5 TOX2 CCDC47 GLIPR2 LPO ZDHHC21 LAMA4 TRPC6 PRNP SPAG4 ANXA9 ZNF704 MAFB GAR1 KEAP1 SNRPA1 CATSPERZ TMEM150A ADAMTS3 DDX39A HTR7 KYNU EIF3M EMC8 SPAAR CBFB GNG4 CYB561 CD63 TRIB2 PYDC1 IGF2 ADK TNFRSF12A USP43 HOXA10 LHX1 FAM78B KCNIP1 PWP1 SPCS3 OGG1 SLC2A1 OSBPL6 USP44 MGLL PPP1R14B PRMT1 RASSF4 SMIM3 MYO3A PELI2 DAB2 PTPMT1 SLC18A2 UGDH ARAP2 DHRSX PSD3 CRACR2B SCPEP1 EOGT MAD2L1 CIMAP3 KLHL13 ASIC1 CLU GLRA2 PCBD2 ARL4D NGEF PUS1 DIO1 SLC7A5 CHAF1A IFT57 COL3A1 TBX15 CANX AHNAK TOMM7 SERP1 TMEM47 VANGL1 UTP23 EOMES CCND1 CCNE1 ARMC10 GNB1 ZFP36L1 TRIM31 PTGES GRHL2 HOXD11 HSPB3 MDGA2 SHISA2 SHC1 NEK7 NMNAT2 APOB FAM167A GRPR NAA20 LRRC59 HNRNPM SEPTIN6 SKA3 TERT TCEAL2 FAM163A SLC34A2 WNT3A TBC1D8B CENPN METTL13 MAPK8IP2 PHYHIPL DDX21 CHST14 KCNE4 NOLC1 NQO2 AGO4 CDH13 OPRD1 ACOT7 THSD4 THBD DDAH1 ARF3 NTM FOXQ1 EMILIN3 PDXK BDNF IL2RG LYZ TOMM22 JAML LZTS1 INHBB PTGES3L TPPP2 ATF1 SLC24A3 NPR3 MAGEB2 CYP26A1 WDR77 SLC38A3 PARD6B VSIG2 TACC1 AKR1C1 LAMA1 SYT3 TBL2 BRINP1 BICC1 EPO GOT2 ANKRD10 FZD2 EMILIN2 FSTL4 CLCN5 CA4 CER1 NMD3 CARNMT1 TWSG1 ILK CFAP144 NOS1 FERMT3 FRAS1 FKBP2 BAALC PPP1CA RPP25 CARD18 TNFRSF11A HOXC8 CCDC68 FAH SLITRK5 PRR9 OAF LAX1 HMGB3 DEPDC1 CXCL13 PPY SPR RUNX1T1 DZIP1 SERPINE2 ZHX2 S1PR3 STK32A EDAR GALNT18 SLC5A3 ST6GAL1 GATA6 EBNA1BP2 TMEFF2 CAPZA2 DCXR PTDSS1 NPTXR ST6GALNAC4 OXCT2 ARHGAP36 GNG10 CPN2 SAXO4 EFNB1 BCHE SP7 GPR87 PRLR DCPH1 SERTAD4 KRT19 RAB34 CIB2 AVPR1B NHP2 HMBS CHD7 DHFR FTCD GAREM1 PLXDC2 SPHKAP ACKR3 NCEH1 HOXA9 LTB SLC25A46 SACK1F TCEAL6 FAM114A2 DSCC1 SOWAHB PRAG1 PRKCB KDR CCR7 MCOLN3 PLXNA4 TRIM35 AURKB TSEN2 SCML2 EXT1 SFTA2 FBXL13 GABRA2 TIPIN CD48 SLF1 PLCG2 DCDC2 GALNTL6 CNN2 MRC1 CCBE1 ADGRG6 SELENBP1 NEFM NDUFA5 POPDC3 CRYBG3 FAM174C EFNB2 GPR21 PDE1C TMPRSS3 SEZ6L PLPP3 CSGALNACT1 NUCLEOLIN ERP27 THSD7B PCSK2 SLC17A6 MAPK13 MBOAT2 GPD1L ZBTB32 FAM151A SLC35C1 ARSJ AURKAIP1 PCDH20 CHSY3 IFRD2 TNS2 GLI2 SRGAP2 COL27A1 TUBA4A TM4SF1 DNAJC4 GREB1 MAP3K21 INHBA TIMCC DSE CYP4X1 KLHL30 PTGS1 JAM2 SLITRK3 PCDH11X GABRA5 ANKDD1B IL1RAP MRPS34 ANGPT1 ASL TWIST1 REXO2 GRB14 PNMA2 LMF2 PRR5L RRP7A COPS3 CADPS PRR29 RRAGD MYOD1 EPHA5 ENPEP HCFC1R1 SOX11 HBEGF OPA3 FGF1 DOCK1 PDIA6 CNGA3 CD40 ADAMTS20 PPM1N RANBP1 RSPO3 MACROH2A2 MDFIC CCL2 ARHGAP6 LRATD1 ATP2B1 CD3D EPHA7 CACNA2D1 FLT1 SSBP4 PLEKHA6 C5AR1 IFIT3 BOC NUF2 CENPW VDAC2 BCAT1 PPIC GREM2 ODAD2 UTP14A ABCC8 SLC1A4 ACTN2 GRM2 PAQR5 GRAP2 WWTR1 STARD7 FEZ2 ESYT3 TNFSF11 LMNA SLC5A8 RRP36 SLC25A24 CSRP1 ATP1B1 ADGRA2 PDSS1 MEIS2 B3GAT1 CLSPN EYS SEMA6A GALNT4 ACO1 RCSD1 ATP6V1B2 SYT17 ANXA3 SLCO3A1 IGF2BP1 DSEL ODC1 ENO3 GAPDHS FABP5 TLCD1 WWC3 AK3 SH3BGRL2 ADAM23 TMEM171 PAG1 OBSL1 SOX9 PDE9A WFDC2 PEG3 TFPI POC1B CAVIN2 NIPAL2 KCNH2 PSTPIP2 UTP11 EFNA1 PAXX CHRM3 LYG2 FOXO4 TNFRSF10D HS3ST2 ARHGDIB IGFBP4 CDC25A TTLL6 MICOS10 HOXC5 ARHGEF40 STMN4 LYPD1 APOC2 FUBP3 SWSAP1 HS6ST2 GPATCH4 AMOTL2 TMEM120A GUCY1A1 BCL11B GPR158 ANKRD44 RASGRF2 TBC1D15 UQCC5 MTMR9 HAPLN1 PYHIN1 STT3A TMEM117 CLINT1 SGCD PLA2R1 CAPN2 ENY2 ROBO1 POGLUT3 LRRK1 MCM2 DBNDD2 TMEM26 PLAC8 ZNF462 GPRIN3 LEPROT HDGF TAGLN2 TRAM1 CASP7 ARHGAP31 GRHL3 CXADR KRT72 WSCD2 EIF5A2 MACIR SRI CAMP COCH LRRC8C KCNS3 PF4 SLC25A4 SLC7A11 SORCS3 CTNNAL1 BRINP3 CNKSR3 CCDC86 BCL11A FBN2 ADCY5 SNX12 MLPH MCM6 LRATD2 EIF4G1 PTPRG ST8SIA6 MICAL2 HAND1 NHSL2 ACSL1 ASTN1 STON2 SAT2 TPD52L1 NTSR2 LYAR LCK GLE1 PGRMC1 CCDC42 TAPBP EEF1D PCDHB1 ADAMTS15 PENK CD79B ARHGAP28 AFF1 CPNE4 TPD52 VWA7 ABHD5 CDH11 FZD4 ARL6IP5 FAP TCIM PITX2 RASSF8 NRIP1 TAS2R42 MYL10 TBX4 CCL15 EMILIN1 IRS2 SNAI1 PRRX1 WLS WDR12 IL2RB IMPDH1 CD8B KIF20A FOXC1 TDRP HOXD10 CRYBB1 UPP1 ADGRF3 EML4 ACTRT3 ADAMTS1 MCC SYNDIG1 SEPTIN3 ZIC5 BDKRB2 DYNLT3 DLX6 AGXT EIF4E3 FSTL5 NDUFB10 ZNF286A ABCB4 LSM8 BANK1 POLR2L NXNL2 CDK6 DKK4 SLC25A45 CNOT8 LY9 STON1 PLEKHH3 IGSF1 RGS5 MAP3K8 APOF ADORA1 WNT8A L2HGDH ACSL6 TEAD4 DNMT3B ADSS2 NEMP2 SORL1 AP1S3 FMOD CFAP299 XDH CLDN12 SOX2 DRC1 IKBKE MC4R BATF SLC1A5 KIAA1217 TEAD3 CEBPD AZGP1 RPL10L FIBIN PRMT5 SLC16A6 CCDC178 STMN2 SGCB NHS TMEM14C ERH TOMM5 RPL31 TMPRSS13 CFAP73 SLC39A8 MTFP1 NUDT14 CEACAM19 TMEM200A P2RY2 KCND3 UBL3 FLNC GPX2 SATB2 NCOA4 VASN RPL35 AGPAT5 LSM12 CBS IPMK ARHGAP29 FAM20A IL22RA1 PARVA CD164 SH3GLB1 LAMA3 NRG2 MZT1 TPM1 MCHR1 PPIA DKK1 PVALB SSR1 CH25H VEGFC ERAP2 CASQ1 STYX NFIX PLPPR1 DNMT1 LTV1 CXCL12 HAMP CHORDC1 B4GALT4 HSP90AB1 GPD2 ISOC1 LMNB1 ZNF280B AARD NFIB CAVIN1 TMEM40 MCM4 PIK3AP1 VIL1 PIGN KRT18 MUC15 HOXA1 E2F8 VDAC1 HIF3A MRGPRF ATOH8 CAMK4 POLR3K CPLX3 NOC2L SFXN2 EXO1 PDCD6 RIPPLY3 GTF3A FAM241A RABL3 C1QTNF1 STYXL2 IARS1 HACE1 CMTM5 SLC30A7 COL9A1 TMEM50B H1-5 PPP1R17 PLA2G2C MAOA MAMDC2 SKAP1 DLX2 SLC41A3 SCD5 NOP10 CFAP47 SNAP23 PROM1 GINS1 PCP4 IGFBP3 TNS3 HTR3A LRP2 AASS CIDEA POLE MDK EEF1E1 HOXB5 RAB20 GRPEL1 TNN KRT8 NUDT22 ZNRD2 RERG PITPNM1 RND3 SLC39A4 AGPAT3 KIF1A ACSL5 PDZD4 SPDL1 TMPO TIMP1 ADAMTS9 FEN1 ZCCHC10 TSSC4 SLC35G2 TRA2B RRP12 CARD11 PDGFRB HOXB2 TIMM23B SFRP2 SFTPB CYP26B1 RPS5 ANP32E HNMT CCN1 SH2B3 SPRED2 RBM20 FBXO3 GCHFR CREB3L2 PCGF5 VAMP1 RDX PHB2 CYP4A11 PLIN2 EGFR DGKB HNF4G LMOD3 MGAT4A ECE2 KLF1 NDST3 ICOSLG SYNPO HCST NOTO ZIC3 CLCN4 NCR3LG1 ASIC2 ABCB1 STRAP COL6A1 SELENOF PRIM1 FGF8 FRK PAPSS2 ANKRD1 GPRC5A FKBP4 EML6 EDDM3B CHAF1B PRR13 SOX3 PITPNB STBD1 NME1 CXCL6 HCCS SLC50A1 SLC6A6 LMNB2 ST3GAL1 HCN1 TC2N NEDD9 MFN1 NID1 E2F5 PTGER2 CCL7 CA2 RAB37 ELN R3HDM4 SLC6A15 SMIM13 ANXA1 ACTA1 PHB1 FRMPD4 TRABD2B SLC23A2 PLXNA1 CIBAR1 RANGRF FJX1 ERMAP SHANK2 UST HECW2 MPP1 U2AF1 AGER RYBP IVL NR0B1 GOLT1B NLRP7 RACK1 RNF141 FCMR WDHD1 MCFD2 CDH12 CD55 TRMT9B HOXB6 BLVRB PID1 TCHH MAB21L4 ACTR3 PCK2 BACE2 NUDT16L1 TLE3 ROR1 LYPD6 HOXB7 ENC1 PTN ZDHHC6 ZNF703 GALNT7 SNRPF NECTIN1 CYB5R2 HPCAL4 MAPK12 MED14 CD226 RHOBTB2 TMEM45A SLC16A1 FRZB SSTR1 SHCBP1 EFHD2 NT5M PSMB5 RBM47 ESAM NAAA PFN2 ADAMTS6 ATCAY XKR5 HOXB9 LIN7C EIF4G2 CACNG5 RRS1 DLX5 SPOCK1 CHST8 SLC1A2 ZBTB37 GLS GDF6 FUS DCTPP1 COMMD7 GAP43 CEP76 TMCC3 CELF2 ARG2 SLC41A2 STAT6 GPC6 RRP1 NBL1 PINX1 DKC1 ATXN7L2 ATAD3A RPS19BP1 SH3D19 YWHAH LIMD2 RIIAD1 GCSAM LDAH CD82 GULP1 PRICKLE3 TAL2 PLGRKT MAGEE2 ZMPSTE24 POLE4 ALG8 ADAM9 SYTL5 KLK5 CDH7 ZNF75D IGDCC3 ELK3 S1PR2 ACTL6B PPFIBP2 CSE1L SCG3 SAR1B SCARF2 AQP7 ZIM2 GINS4 UGT8 EIF4EBP2 FXN MED30 P2RX7 SLC13A5 PSMA7 PCOLCE2 TSPAN4 ITGA1 KIF23 CD151 PROKR1 UMPS NIP7 ACTR2 CACNG8 MFAP3L CPZ DYTN DNAH7 NSG1 OLFM4 SEPHS1 GLI3 AMDHD1 NOSTRIN VSNL1 PHACTR3 CHL1 PRKAR1B SERBP1 CALCRL ICOS DYNLT5 MID1 ERBB2 BTC ALPK3 HDDC2 ANXA11 SRD5A2 IQGAP2 EPGN KCTD12 SNCAIP FREM3 TJP2 LST1 TSHZ1 GLYCTK PPP1R16B AGPAT2 S100A6 IGSF10 LIX1 GMPS MBNL3 CGN DIRAS3 CGNL1 ZDHHC12 TENM4 CCKBR ZCCHC3 HTRA4 SDF2L1 FFAR4 SYT9 SNX22 CXCL1 MAIP1 LPP EIF2S3 GMPPB SFRP4 MYO15B NKX1-2 PIWIL4 FOXI3 PSMC3IP SLC25A34 CADM2 NOC4L LSM4 LRRN1 PPARA LAP3 BRI3BP RPS16 MEIS1 ANKFN1 DUSP2 SLC16A12 RASSF10 CHGB AMER2 RPL36 ABHD11 ABLIM3 VAMP5 TFAP2A NKAIN2 RBMS1 SOCS3 NOP16 MAL2 ABCG2 RAMP2 TGFB3 PARVB KAZN CHST1 COL16A1 CSF1 EVA1B NTS CACNA1E MMP9 PSMB8 ZCCHC24 PAK3 SFN CERS3 PLK1 NNT LRP11 SYNJ2BP RECQL GALNT17 HACD2 DUS3L MED12 CD177 DR1 TDO2 ZNF592 PREX2 NDRG2 TRAM2 GSTM3 PCLAF SLC16A10 STOX1 MYO7A IL32 NCLN CRACR2A IL6R PHGDH CDKL1 SNRPD2 TOR2A NPL ITGA11 PPP2R2C CNN3 PAPPA ZWILCH KCNMB2 LEF1 IGDCC4 AEBP1 ERCC1 TNNT2 SRRT RAD18 ZSCAN10 LBH MMP10 HOXC6 ARHGAP18 LHCGR CRYBG1 LAPTM5 ALOX15 NCOA5 TMA16 CDH1 PPM1L SCLY POLR2E RGN RPIA GJA1 APOA4 MRPS35 SPAG6 DDX1 BCAN IDH3A MGST1 PDE8B GRAP HAPLN3 ASAP1 TAGLN MPP4 STEAP2 GEMIN5 SPC24 ACSM3 DPY19L4 RARG ANTXR1 BTG1 MOB3B MTM1 MYL7 SLC35G1 LGR4 COL12A1 WNT5A GMPR2 EEIG2 TRMT61A CTHRC1 MYL4 LPL BMAL2 SLITRK4 EBF1 ANXA4 TRIM22 SHMT2 CDK2 SLC22A23 FBXO5 BMPR2 SPOCK3 HACD1 CDCA7 EIF5A TYW2 CYTL1 KALRN HBQ1 GK STAMBPL1 ZNF445 OTC SFXN1 VASH2 TMEM139 UGP2 GDNF CTH TSHZ2 AR RRM2 TNS1 SEPTIN11 FZD1 FHL1 ATP6V1G2 HMGB1 MYL9 DCP1A UAP1 P2RY1 OVOL1 ZMAT4 GPX8 AMIGO2 MET UTRN PLOD2 TOMM20 DAZL URB2 EPHA4 MYOZ1 ASNS TSEN15 HSH2D MYD88 MAPK10 VGLL3 IGFBP5 BCL6 HUNK TSPAN13 ATP10B FLVCR2 HOXB1 MAP3K7 PTGR3 SPP1 ATP1A4 MECOM TBC1D4 PRSS12 SLC25A32 SYNE4 ATP6V1G1 SLC7A2 PFAS PIGW RAMP1 OBI1 TGFB1I1 OAS2 PTPRR ARL6IP6 HSPB6 DUSP26 ADGRG2 DENR MRTO4 RSPO2 LAMA2 PNP NOP2 UNC13C SLC13A3 FN1 UNC45B ERICH3 RAB10 H2AJ MORC4 CAMKV NIBAN1 DPM2 PNO1 VEZF1 ST7 WIF1 ARHGEF3 PEA15 PTGIR MAK16 SSR3 HSPB8 ESRP2 LSM6 KLRG1 THRB DNPH1 BCL10 PTPRJ CDCA7L STARD4 NPR1 BACH2 PNMT GPR19 COLEC12 TRERF1 GRWD1 WNT6 SLC40A1 MYBPC3 PDP1 WDR73 NRAP ARHGEF26 GPAT3 ARHGAP9 SGK1 CD44 BOLA3 RAB30 AIF1L HOXA3 SPRY2 IL1RN IDH2 ZEB2 ST8SIA4 PMP22 XPOT RFC5 CDH20 TOM1L1 PLEKHD1 SHISA9 SNAP25 NFIA TBX3 TBX20 CDX4 P3H4 EPDR1 CCNQ HAS2 FERMT1 SLC20A1 SLC7A3 TPH2 MTAP PALLD NCS1 NETO1 HMGN5 CNIH3 TRIM55 STXBP6 CA12 MTA2 GABRP CLDN19 COL26A1 RNF128 SIGMAR1 COL5A3 BMP2 PPAT FLRT2 CA10 OSTC AGPS CRISPLD1 CISD3 KLF15 JDP2 CD5L INTS11 MME RHOV CUL7 PHACTR1 PTGIS CLIC6 PKP4 TIMM8A ANGPTL2 TCF4 CAV1 CKS1B DSC3 SLCO4C1 COMMD4 LIN7A HEY1 ARHGEF4 PDE5A CHGA PRADC1 DDI2 ACAN SPINK5 MRAP2 KCNJ16 TES CDC20 DOCK8 TKTL1 PCNP DLAT BIRC5 ULK4 DDX49 PDK4 LETM1 PRKACB TLL1 IFIT5 HTRA1 SCIN SLC25A21 TNFSF14 NCAM1 MIXL1 MIOX QPRT CCDC80 FKBP11 COLEC11 RMDN3 SEMA3A FAR2 DLX1 PDZK1 DDX39B SDHD PC ZNF385B PFDN6 IMP4 SPC25 LRRN4 RAB13 SHD SPTLC3 RGMB SERPINE1 DNAJC19 MYC LGR5 PLIN3 MTHFD2 CCNA2 SP100 ATP6AP2 SAMD3 ZNF511 ANLN PABPC1L CYBB SLC9B2 EPHB1 BZW1 DNER HUS1 SERPINF1 AMPH TNFSF10 BTBD3 SH3RF3 ALCAM PLCXD2 BMPR1B CHST3 AADACL3 SUSD3 RSPH1 PDGFA CUEDC1 SSB BMPER SERPINB5 RGS7BP RAB18 FAM171A1 SEMA3C APOC1 RIMS2 EIF6 TMEM223 SLIT2 RGS2 CNTNAP2 MRPL34 MRPL4 S100A9 PCNA PPARGC1A SOSTDC1 HSPD1 GCSH EPAS1 PCDH15 ZNF750 RPL18A SYNCRIP AKAP14 HS3ST3A1 TYRO3 SLC33A1 COL5A2 EPCAM RPS10 TP53I11 VAT1L TMEM121B LDLRAD3 WDFY1 LIMCH1 MOCOS CADM1 ARL4C EMP1 POSTN SLC51B ERVMER34-1 SNX32 PKD2L1 FADS6 DOK1 ADAMTSL1 TRIM38 ANO6 MOCS1 YAP1 HOXA11 B2M SH2D4A TMEM98 RTL9 TACC3 SERPINB9 SLC43A3 NSDHL ALOXE3 CHMP2B BID RHOXF1 NUBP2 RHOJ CDX2 MYO1G PPP3CA ZFHX3 PSORS1C2 TEK CPNE3 PLPP4 IL33 THBS1 SUSD5 ELOVL1 RNF144A UNC5D ALDH1B1 EGLN3 LRRTM1 CCND3 CATIP IFRD1 VWA5A PPIL3 NODAL GALNT1 ALDH1L1 ETS1 DUSP12 DISP3 CATSPERB ECRG4 PTP4A1 CTDSPL INHBE TRHDE CDH6 TRIM2 MBNL1 VSTM5 MSRA CACHD1 RAB15 RRP8 HMGCS1 CRYAB IRF8 DNMBP ENG ITGB6 SINHCAF SPTSSB ANO5 ZNF22 LIPG GALR2 DYDC2 HGF ZCCHC12 ARPC2 PSAT1 ASPH FGF12 MRLN GJB5 ENO4 LTF CCDC28B ITGB3 DES LAYN ITM2A TNFRSF10A RGS16 FKBP10 TANGO2 SCN4B TRIM44 CYB5D1 CDK1 SLC38A5 ORC1 EFS NHERF1 NAV2 DPP4 CTNND2 BNIP2 NOM1 CATSPERT SEMA3D PCDH7 CYP2J2 EMX1 BRINP2 RILPL2 MFAP4 SP6 YES1 SLC26A4 PDIA5 COL4A1 SYNGR2 ZFHX4 MCM8 LYPD6B GAPT RASEF GNPNAT1 SH3BP4 CAB39L VWDE CFAP45 BGN FAU LRRC55 ZBTB16 WRAP53 BRD3 POLR1G SLC25A38 AGTR2 RAP1B PDGFD ETV7 GGTA1 TRIP6 MRPL20 NABP1 DUSP6 BAG4 ADGRF4 PPP1R14C RPS21 PCDH18 EEFSEC PXYLP1 HMGA1 GNAI1 FST FAM133A ITPR1 FOXJ1 NGF ABCC4 SMARCA1 GPR139 APOBEC2 MDH2 KCNK1 PGAP1 MARCKS ERICH2 SYT6 PTPRO DIMT1 GFRA2 SEC14L5 PSMB10 AMMECR1 GLUL TESC ECE1 RAB31 ANKEF1 TBL1X MKX ADAMTS8 MRPL50 SNRPB2 FMN2 MAT2A POU3F2 TMEM154 ENPP2 ELOVL6 FDX1 NCKAP5 SPOCK2 AHSG KCTD9 PPM1E RBFOX1 CADPS2 GJB1 G3BP1 ETS2 ROPN1L NOG PCSK1 TNNT1 UBAC1 PRCP XK LPAR1 TACSTD2 TIMM13
Column: elife-82263-fig6-figsupp1-data1.xlsx-Sheet1-Unnamed_27
Caption: Differentially expressed genes (DEGs) from pairwise comparisons in Figure 6—figure supplement 1D

Genes (691): SLC25A35 IL1RAP CGNL1 CATSPERZ ERMAP ZWINT PARD6G ANKRD1 MFAP3L PTGER3 GLYCTK PIK3R5 PLEKHA7 KCNJ8 POLR2L LPAR1 RHOBTB3 GRB7 NQO2 TIMD4 TSPAN6 NCR3LG1 PMP22 GALNT17 PRPS2 URB2 COL24A1 PCSK6 LAMA3 GDF6 MAOA FZD4 MCM6 EMP1 SLC31A1 GPRC5A GNG4 SOSTDC1 MYORG COL3A1 NUP62CL NQO1 ABCC8 TBL1X MAFB TRAK2 DNMT3L SLC16A12 SLC5A6 CAV1 GABRA5 ZNF462 PDZK1 SPAG6 IL33 BDNF ABCG2 METTL13 FTL CHIT1 CYP4Z1 APOA2 PINLYP SOBP MNMIP1 BUB3 ITPR2 NPB CPLX3 MIA2 ARHGDIB KLHL13 SHCBP1 OGFRL1 SUV39H1 GSTO1 PDGFD STMN2 FLACC1 IGDCC4 PAPSS2 CAMK4 INSM1 PPT2 CCBE1 LRP11 LAMA4 PSTPIP2 PRIMPOL ACAT2 ANGPTL4 NIPAL2 DOK1 GMPPB FAM171A1 DAB2 GLRX AASS DHRS7 S100A16 NSMAF ELAVL2 CPN2 SLC7A2 XK SATB2 GLDC SLC25A44 SAMD14 AP1S3 MTRR EVA1B ZWILCH MYL3 RPL3L UHRF1 TRERF1 CCDC47 NBL1 TYRO3 ADTRP BIN1 SELENOI TMEM117 MYLK ELOVL2 KIF13B MRC1 ATF1 MBNL1 CKB MBOAT2 KCNK5 ZCCHC12 PDK4 ALYREF PPY FLNC RAB11FIP1 RBP7 ASIC5 RFC3 SLC6A6 FABP7 PDIA6 NPR1 SLC34A2 CACHD1 TOX2 NCEH1 IL2RG FAM135B LPP GPRASP3 IL17RB TWIST1 TBC1D4 NTM FKBP11 SH3RF3 ECM1 PWWP2A P2RY2 FOXI3 POC1B NFIA SEPTIN3 VNN1 CDC6 NIBAN1 TLCD4 ZNF41 CHAF1B TTYH2 MYL6 AMPH LZTS1 KIFC3 PLPP3 CCDC42 DUSP5 SP8 GLUD1 WDFY1 NHSL2 UNC45B NGF BMPR1B ADAM9 MYL9 STRIP2 PRCP FABP3 LDHB TDO2 PNMT PPM1E SLC16A10 GOLT1B LIPG MATN2 ARMCX5 SDR16C5 PLXNA2 LHX4 PTGER2 TNFSF10 TSPAN4 SERPINE2 AQP3 SYPL1 SLC6A1 EPCAM SLC40A1 ZEB1 COL26A1 ZMPSTE24 SLC38A3 SDC4 CASP3 MATCAP2 HPGD SCML4 CAMKV SELENOP STS SLC35G2 COL15A1 CPT1A OXCT1 AACS MTMR14 NPTN HNF1B KHDRBS2 GSDMC MKI67 GALNT11 SYNE4 PREX2 DHRS3 PCTP HKDC1 BEX5 AJUBA GLP1R NLRP7 TENM4 RANBP1 MAML3 PLSCR1 NKAIN2 SLC25A19 CPD HAS2 PIMREG MAN2A1 MTHFD2 NUP62 KCND3 MDH2 CHRD SUSD2 DAB1 NECAB2 PTGR1 PPARA RND1 GATM GLT1D1 SLC16A2 OSBPL6 CYP4X1 PHB2 VASH2 NOX1 COL12A1 GPX2 KLF15 BMPER PDE8B DAZL STK26 ZMAT4 CNMD LLGL2 NUDT16L1 TESC TENT4B GLA SFXN1 GLI3 CAVIN2 MCM5 IQGAP2 EHMT2 ESYT3 SGCG SLC29A1 MGLL BLVRA RFC5 DCAF4 IDH3A ATP6AP2 CTDSPL ABCB1 CANX SLC1A2 CNN3 EHD1 SGCB SEMA3C LMO7 GRB10 AMOTL2 ENPEP EIF4EBP1 TGFB1I1 OTC EIF4E3 GJB1 SLC38A1 ACTA1 DIRAS3 TIMP3 PRKAR1B TFCP2L1 GC WDHD1 STARD4 JCAD DCPH1 NHLRC3 CD1C GCAT LRP2 TMEM176B MGAM ZNF576 WIPF1 TLE1 ZBTB37 LGMN DPPA3 PARD3B UBAC1 GAREM1 NME9 ZEB2 TNC NSG1 CCDC68 BID STARD5 SCML2 SYT13 PRRX1 ADI1 VAV2 CRYGC AK3 RAB20 CCN1 TOX3 MRAP2 WIF1 F2RL1 MITF E2F8 FAM151A XBP1 IMPDH1 SLC25A38 FMO4 TRABD2B NTSR2 CSF1 RADX SLC23A2 PSAT1 CASTOR1 GIP TANK PCNA IL13RA2 NOP2 ARHGAP18 DIO1 PPARGC1B ATP1A4 GUCY1B1 ZNF521 SHISA2 MANEAL TMEM121B DAPK1 SLC7A5 LY9 PECAM1 H1-0 GLE1 TLCD1 EXO1 TMPO DACH2 VASH1 SH3D19 SH3BGRL2 HABP2 IER5 GRTP1 GAPDHS FOXA1 TMEM81 AQP7 POGLUT3 SLC7A8 KIF20A TACC3 SLC38A2 DENND2C SDHD ARHGAP29 SOX9 COL4A1 HBQ1 ALOXE3 CYP26A1 ACTG2 AMACR PRIM2 ST7 ELMO1 LMAN1L STARD7 STMN4 PIANP TSHZ1 NHERF1 CD34 EPHA4 UNC79 ST3GAL1 CCDC30 SORBS1 NID1 NCKAP5 TERT PHGDH MLLT10 PTCHD1 CRYAB SAMD9L HIVEP1 KYNU KCNA2 WDR77 SPARCL1 VCAN COCH LPL PPARGC1A DYSF LRRK1 LNX1 LIMD2 FAM13B AZGP1 ANXA4 ARHGAP28 TAGLN SH3BP4 CSTF2 AGPAT3 ZIC5 SLC43A3 IDH1 TMEM35B TMEM176A TPST2 TNN PIGN GCH1 NFIX SLCO4C1 MAPK8IP2 RIN2 CERS3 ABCC4 SLC39A14 LPCAT3 PON2 SLC25A24 RIPPLY3 LAMB1 THTPA ZNF800 LDHAL6B LIMCH1 ADIRF RCC1 PDSS1 LAMA1 KLHL29 DBNDD2 MAGI1 CLU ZNF75D WWOX DCUN1D2 GPC4 BRCC3 EML4 EFCAB12 TEX35 CNTNAP2 CHDH ABHD11 ERBB2 PCDH7 ABCC9 PLAT XYLT2 CDK6 B2M PLP1 AKAP1 PXYLP1 CEND1 MYO7A GPRC5C ATOH8 SLC16A6 SCIN NGEF PROS1 ATP1B1 TMEM208 S100A14 SMOC2 SPCS2 C3 USP44 BDH1 KCNK1 NAAA CDH12 GPRIN3 FOXC1 GRIK3 WWTR1 POP1 CLN6 DAAM2 KRT15 MME NR2F1 SUV39H2 C1QA ANXA1 TLL2 SPOCK2 SERPINB9 KANK4 MOCOS SLIT3 PDGFRL GUCY1A1 IRAG2 SNCG MPC1 POPDC3 NID2 NECTIN1 FMN2 EEFSEC ASIC1 MOB3B ADRA1B BEX1 NPY2R SLC1A4 S1PR3 DNAAF6 CENPF ATP2B1 SOX10 BCL2L1 SRGAP2 APCDD1 AHNAK ECRG4 RSPO3 DACT2 HOPX FOXJ1 RASSF8 SFRP1 GPR176 ARPP21 ST3GAL6 TRIM35 NPY1R RFTN1 EFNB2 FGF12 MORC4 ACSL6 MINDY4 KANK1 FLRT2 STT3A INPP4B PLBD1 PPIC IRS2 ITGA6 AURKC PLAC8 DPYSL5 JMJD7 ATP7B TK1 CBS GK COL4A2 SNCA HRH2 ELOVL7 PRADC1 CTH DYDC2 LIMA1 GSG1 PNLDC1 OPCML ERRFI1 CARMIL1 FGFR2 ATP10B TEK UBAC2 FBXL13 TLX1 NEDD9 EOMES ALOX15 COLEC12 SLF1 ANK1 CDC42EP1 PYCR1 ANKH SH2D4A PTP4A1 CDCA7L TMEM171 PTK2B MTAP COL17A1 PTGR3 ZNRD2 RNH1 PDGFA DLX1 ECE2 THRB TH ACP2 STEAP2 PID1 CXCL12 NR2F2 UGDH GNPTAB STARD8 LPIN1 PSMC3IP OTX2 TVP23A ACTN1 STOX1 CD46 NFIB TRMT61A IFIT5 DDX39A MECOM PLA2R1 RNF128
Column: elife-82263-fig6-figsupp1-data1.xlsx-Sheet1-Unnamed_32
Caption: Differentially expressed genes (DEGs) from pairwise comparisons in Figure 6—figure supplement 1D

Genes (601): ADIPOR2 PALS1 HVCN1 SEMA3A NCAN MFHAS1 FERMT1 RBM11 DNMT3B ZC2HC1A MPP2 CD226 GPR63 PTPN13 EBAG9 SH3PXD2B HMGA2 GLI1 PDE5A TFR2 PNRC1 LGALS3 COMT NAV3 GAS2L2 CALB2 KLF10 BFSP1 SGSM1 ADRA2B PGAM1 SEMA3G ENO2 ACSM3 ARSI SLC25A36 RSPH9 EAF2 NLGN4X CFAP43 ENO1 ADGRV1 ANKRD13A SLC18B1 CNST PTN DERA SOCS2 PYDC5 TBX6 MPZL3 FMO5 THAP2 USP25 KLK1 RGS10 SLC13A4 EPX MSX1 NES FAM184A MCUR1 TP53BP2 SLC35F1 DNAJC27 DACH1 KLF11 CD82 PGM1 CLIP3 IQSEC3 CYYR1 YEATS2 HPD SPA17 NPFFR2 SERPINF1 SP5 HES1 STK31 RIT2 BNIP3L COL1A2 IL1A GNPDA2 MARK1 BICD2 ADGRA3 CAMK2D KCNT2 HINT1 ADM ASPH VAT1L VPREB3 PRDM13 STMND1 ZNF160 LRRC9 ARL4A SEZ6 FGFR1 TMEM59L PPP1R9A TRIM65 GAB2 KCNMA1 SCGB2A2 SLC27A6 NIPAL4 TCF4 SH2D3C TMEM54 ZC3HAV1L UNC5B ATG4C RRAS ADAMTS19 KLK5 PPM1F NEGR1 BEND4 STYK1 FKBP8 AK1 SV2A MTCL1 CRB2 LTBP3 NUAK1 TJP2 F2 PDLIM2 ELAPOR2 DIO2 ITGA8 PARP12 HPS1 MXRA8 LDOC1 RGS2 NPY NEURL1 FITM2 LGALS3BP FAM162A ARK2C IGF1R CDS1 KCNN3 TBC1D32 TRPC1 BMP2K CAND2 MAGI2 APLP1 ADAMTS10 MTMR8 PHLPP1 RLN2 PKIB MGAT1 LACTB2 TRPM2 RAI2 ANKRD6 ID4 EPS8 FOSB PRELID2 MPP7 FAM178B CRISPLD1 SLC68A1 DNAJC6 BHLHE40 FNDC1 PRSS8 BDH2 JAKMIP2 HTRA1 HACL1 PNMA2 RHBDL2 FRA10AC1 PIP4P2 RGS9 PARP14 OAZ2 ZDHHC2 TAC3 CPAMD8 ERAS NTAN1 TMEM79 CRLF1 KLHL32 TENM3 IL16 RAB25 CADM1 IL36R HEPH CFAP91 DPEP3 DOCK5 PGK1 CYRIA CLCN1 SIAE TAPBP EOGT CDH11 NR3C1 TFB1M ADSS1 TDRD1 HAPLN1 NBEA SAT1 CHMP4C TUSC3 SLC28A3 SDK1 PGM2L1 SDC3 SFRP5 DUSP23 PVALB BTNL9 CD48 MACIR SLC6A4 UBE2U TULP2 MORN5 TSPAN18 CHGB DTX1 TIFA ABHD14B STX10 MCUB COL6A3 DENND4C AFAP1L2 SEC14L2 ARHGEF19 ATP1B2 FGF10 RND2 SH3RF1 SCN2B COL13A1 ASGR1 STBD1 LNPK CREBL2 PCOLCE2 ABLIM1 SLC11A1 EFR3B CADPS2 HHIPL1 PIGP SOS1 MAPK13 HUNK STAP2 ROM1 HS3ST5 CSF1R TEP1 GOLGB1 ILDR1 ITIH5 ARHGEF15 TMEM63C PTPRF SSBP2 FAXDC2 IFI27L2 KDM3A SLC25A25 PROCR KLHL5 RHBG POLI THBS3 TXNIP PFKP SDCBP2 WASHC3 FBXO25 ANKZF1 GRIK5 CCDC184 GALNT6 CA2 KCND1 NOL4 TNFRSF1B ARMCX6 PTX4 PPM1N DPP6 RARG SLC9A6 DRAM2 CYP39A1 SLC48A1 CHST5 FGF13 ARL6 ENTREP3 PARM1 ADGRL1 EFNA3 CEACAM8 LEKR1 EMILIN1 MYH14 P4HA3 ANKRD12 CFLAR TMEM145 PREX1 C7 ASPHD1 UBE2E2 PPP1R13L RASGRF2 CNTN1 ZNF177 CDYL CHST7 ENPP1 CCDC80 CFAP45 QRSL1 TOB1 PPP3CA PPP1R3B COL21A1 MAP1LC3A NINJ1 TTLL7 SEC24D CDH10 RBFOX3 BAMBI GMIP HECTD2 TEC GBE1 NADK2 KLK6 P4HA2 FBXO2 CRABP1 MAST2 RAB3D PLEKHB1 TIMP2 TAF1B TGFBR3 HSPB8 FAM241A MTHFD2L ACBD7 P4HA1 HACD4 THSD4 RNF182 STK17B CRABP2 TMEM45A ZSWIM6 ARRDC4 SYT2 ENTREP1 PHF1 WWC1 SCN4B GLS ROPN1 RGS6 ATXN1 ATP8A1 PRPH STX2 PDE1C HSD17B8 THY1 PLEKHN1 BNIP3 KLF7 IL1R1 ALDOC EVX1 CNFN RBM34 AREL1 KAT8 HHIP TSTD3P RAB6B SMPDL3B RNASE1 DENND2B TERB2 DOK4 CIART RBP4 HSPB1 PTPRS SLC26A11 ZNF385C RIMKLA OLFML3 NKD1 PDYN LRP12 DDIT4 HAND1 FRRS1 RTN1 PEX2 CAPSL RORA BIRC3 OLFM2 ETS2 CLIC6 CAMK2A PLAAT1 ANO10 PGAP4 GAA TBC1D9 LAMC3 ENTPD1 MIXL1 ASCL2 TTC9 EMP2 NTF3 ANKDD1A DNAH5 RRAGD PIWIL1 MED26 RAB30 PCSK1N GGH BSPRY MAL2 HK2 ZNF740 OXR1 ID1 MARCKS DCAF6 SLC29A3 CA14 BST2 ST6GALNAC4 NCKIPSD IMMP2L RTBDN UCHL1 CA11 NR1D2 SCTR SMAD9 PLEKHG1 SMAD7 FLT1 PAM SATB1 CACNA1C NPNT NDUFAF4 MOXD1 MAP4K1 PIK3IP1 BMP1 GPR156 TSPAN11 DNAAF11 RAPGEF3 PNPLA7 AMZ2 PTK7 PLCXD3 BSCL2 TOX TSTD1 CRELD1 ARHGAP30 CACNB2 SYN3 AGBL5 CLK1 PAK1 HMGCL HTATIP2 NFASC DUSP19 CLEC10A L1CAM IDS BTBD1 ACVR2A RNF217 BMP5 AKNAD1 CHST4 TRAPPC6A PLEKHG6 LUZP4 SLC25A23 FADS6 EFR3A KLK7 NEBL LXN MXI1 SGSM3 SYBU B3GNT4 TZMP1 CNR1 ASGR2 COL25A1 CPEB1 TRAPPC1 JPH1 TGFA TMEM108 AIG1 PYDC1 IQCB1 CSMD1 CA13 AMN1 COL11A1 KCNQ3 FERMT3 ARHGAP9 UGT8 IL18 LAMC1 TPD52 LRRC4 BMP7 TACR2 TMEM123 PKIA LGI2 KDM5B MLLT3 LDB2 RASGEF1B SKAP2 MC5R SACK1B SLC35D2 PGAP1 TCAP VAT1 PDLIM5 FBXO24 ERO1A NAGS SLC39A8 THUMPD2 CD74 CFAP206 APELA MIF EHD2 UACA DOK5 INKA1 GSN ZFAND1 KCTD16 RASA4B CHD1L RAC3 LDHA TCAF1 WFDC2 PRMT9 PKM PEG3 POU3F4 FBXO15 SLC26A4 CLOCK
Column: elife-82263-fig6-figsupp1-data1.xlsx-Sheet1-Unnamed_35
Caption: Differentially expressed genes (DEGs) from pairwise comparisons in Figure 6—figure supplement 1D

Paper: PMC9937652 (part 2 of 2)
